Paper: PMC3631427
Source: Rummagene, which extracts columns of genes from supplementary tables. Genes are given as human symbols even where the study used another organism, and not in the table's order.

Column: v1.xml-Table_1-Kinase
Genes (13): SMG1, PTK2, EIF2AK2, CDK12, LYN, ULK3, CDK3, SRC, MAP3K20, CSK, FRK, EPHA2, YES1
